Source: Rummagene, which extracts columns of genes from supplementary tables. Genes are given as human symbols even where the study used another organism, and not in the table's order.

Genes (9): PTPRC CD68 CD8A IL6 TBX21 CD4 CCR2 FOXP3 GATA3
Column: DataSheet_1.docx-12-Antigen
Caption: and polycythemia vera. It has been tested in autoimmune diseases and GVHD prevention ( **Table S1**)  Click here for additional data file

Paper: PMC10511772
